Paper: PMC11330233
Source: Rummagene, which extracts columns of genes from supplementary tables. Genes are given as human symbols even where the study used another organism, and not in the table's order.

Column: ACN3-11-2049-s001.docx-0-Positive_finding_1
Genes (27): PTEN, PRMT7, KMT2D, PPP3CA, POMGNT1, NPRL2, IRF2BPL, KDM6A, HDAC4, PCGF2, PARS2, MECP2, KCNQ3, IQSEC2, PIEZO2, HEXB, HCFC1, PAFAH1B1, RARS1, NR2F1, KCNH5, HCN4, NF1, KCNB1, IARS2, PCDH19, MTHFR

Column: ACN3-11-2049-s001.docx-0-Positive_finding_2
Genes (16): CNTNAP2, ATP7A, DEAF1, AP4M1, DNM1, EEF1A2, ARF1, DYNC1H1, COQ7, CHD2, COL4A2, COL4A1, ARX, DEPDC5, CDKL5, ASAH1

Column: ACN3-11-2049-s001.docx-0-Positive_finding_3
Genes (17): SMC1A, SLC19A3, TIMM50, TBCD, SZT2, TSC2, SCN2A, SLC35A2, SPTAN1, SBDS, SPTBN1, TSC1, STXBP1, SCAF4, SYNGAP1, STAG2, TCF4

Column: ACN3-11-2049-s001.docx-0-Positive_finding_4
Genes (18): GABRA2, UBA5, FGF14, GABRD, GEMIN5, TUBB, GABRG2, HEXB, TSC2, GNAO1, UFC1, EIF2AK2, GABBR2, GRIN2B, WDR45, GLI3, GRIN2A, HCFC1
